Gene lists read by software from the paper's tables and supplementary files (Rummagene). Names were converted to human gene symbols, whatever the organism studied; row order is not kept.

Genes (24): TLN1, FLNB, NCKAP1, NUBPL, CAPZB, RPN1, MYL6, ACTN4, INF2, SLC3A2, FLNA, NDUFS1, PDLIM1, SLC7A11, CD2AP, GYS1, MYH10, ACTB, NDUFA11, IQGAP1, MYH9, LRPPRC, OXSM, DSTN
Column: 13062_2024_569_MOESM3_ESM.docx-0-Gene_symbol

Paper: PMC11656849
